Paper: PMC3419980 (part 2 of 4)
Source: Rummagene, which extracts columns of genes from supplementary tables. Genes are given as human symbols even where the study used another organism, and not in the table's order.

Column: leu201249x2.xls-RUNX1-ETO_siRE_ChIPSeq_peaks_ge-gene_name
Caption: Click here for additional data file
Genes (1205): AATF, ABCA1, ABCA8, ABCC2, ABCG1, ABHD17C, ABHD4, ABI3BP, ABR, ACACA, ACO1, ACOXL, ACP3, ACTN1, ACTRT2, ADA2, ADAM2, ADAM28, ADAM29, ADAMTS12, ADAMTS7, ADAMTS9, ADAMTSL3, ADARB2, ADCK1, ADCY2, ADCY5, ADCY7, ADCY8, ADCYAP1R1, ADGRB2, ADGRL1, ADGRL3, ADGRL4, ADI1, ADNP2, ADRA1D, ADRA2A, ADRA2C, AEBP2, AFF3, AGAP1, AGO1, AGPAT3, AGTR1, AGTRAP, AJAP1, AKR1A1, AKR1C3, ALG10, ALLC, AMD1, AMER3, AMHR2, AMY1B, ANGPTL7, ANKFN1, ANKRD27, ANKRD30A, ANKRD30B, ANKRD30BL, ANKRD35, ANKRD55, ANO1, ANP32D, ANPEP, ANXA6, AOAH, AOC2, APBA1, APBA2, APCDD1, APLP1, APOL6, AQP1, AQP2, ARFGEF2, ARG1, ARHGAP15, ARHGAP20, ARHGAP28, ARHGEF16, ARL6IP6, ARL9, ARLN, ARRDC3, ARRDC4, ASAP1, ASIP, ASL, ASZ1, ATCAY, ATF3, ATP10A, ATP11A, ATP13A2, ATP13A5, ATP1A3, ATP23, ATP2B1, ATP2B4, ATP4A, ATP5MC3, ATP6V0D1, ATP6V1D, ATP9B, ATXN7L1, AVPI1, AVPR1A, AXIN2, AZGP1, BAGE, BAGE3, BAHCC1, BAIAP2L2, BANF2, BANP, BARHL2, BASP1, BBX, BCDIN3D, BCHE, BCL11B, BCL3, BEGAIN, BEND5, BFSP2, BHLHA15, BICRA, BIRC3, BLNK, BMP2K, BMP7, BPNT2, BTBD3, BTBD6, BTN2A1, C11orf16, C11orf71, C11orf87, C14orf132, C14orf180, C19orf44, C1QL3, C1QTNF3, C1QTNF8, C2CD4C, C2CD5, C3orf62, C5orf22, C5orf47, C7orf57, C8orf48, CA8, CACNA1B, CACNA1D, CACNG5, CADPS, CALHM6, CALN1, CAMK1D, CAND1, CAPN8, CAPZB, CARD9, CARTPT, CASP2, CASP8, CASR, CAVIN4, CBFA2T3, CBLB, CBLN2, CCDC171, CCDC68, CCDC7, CCDC74A, CCDC8, CCDC80, CCDC83, CCKBR, CCL15, CCL17, CCL27, CCL4, CCND3, CCNG1, CCNJ, CD180, CD276, CD40, CD47, CD82, CD83, CDC42EP3, CDC7, CDH13, CDH19, CDH20, CDH22, CDH3, CDH5, CDK5RAP2, CDK9, CDKL1, CDKN1A, CDYL, CEMIP, CENPW, CEP192, CEP68, CERS3, CFAP161, CFAP20DC, CFAP44, CFAP58, CFAP74, CHAT, CHFR, CHMP1B, CHRNA3, CHRNA7, CHST5, CHST8, CIBAR2, CIDEC, CLDN18, CLDN19, CLEC2L, CLEC4E, CLIC6, CLYBL, CMC1, CNNM3, CNR1, CNTLN, CNTN3, CNTN5, COBL, COL12A1, COL14A1, COMMD8, COMTD1, COPRS, COX11, COX18, COX7B2, CPEB2, CPSF2, CPZ, CRBN, CREBBP, CROCC, CSF2, CSF3R, CSGALNACT1, CSNK1G1, CSNK2A1, CSNK2A3, CSRNP1, CSRNP3, CTAGE1, CTCFL, CTDP1, CTNND1, CTSC, CTSL, CUL9, CUX2, CWC22, CYB5A, CYBRD1, CYP11B1, CYP46A1, CYP51A1, CYTH4, CYTL1, DACH1, DACT1, DACT2, DAD1, DAG1, DAP, DAPK2, DAPP1, DBH, DCLK2, DCN, DCTD, DCUN1D4, DDHD2, DDIAS, DDX1, DDX10, DDX11, DDX54, DEFB107B, DEFB109B, DENND2D, DGUOK, DIDO1, DIPK1A, DIPK1B, DIPK2A, DKK1, DLEC1, DLG2, DLGAP1, DLGAP2, DLGAP4, DLL4, DMBT1, DNAAF1, DNAH11, DNAH7, DNAJB6, DNAJC1, DNMT3A, DOK5, DOLK, DONSON, DPF3, DPP6, DPY30, DPYSL2, DRC7, DRD3, DRD5, DSCAML1, DSP, DTNBP1, DUSP26, DUSP4, DUSP6, DUX4, DYNAP, DYRK2, ECHDC3, EDARADD, EEF1A1, EEPD1, EFCAB8, EGLN3, EGR2, EIF3H, EIF4E2, EIPR1, ELAVL1, ELFN1, ELMOD1, EMB, EML6, ENGASE, ENPP6, EP300, EPB41L5, EPHA2, EPPK1, ERBIN, ERG, ERGIC1, ERICH1, ERO1B, ETFA, ETS1, EXO1, EXOG, FAM110B, FAM131B, FAM135B, FAM13C, FAM171A1, FAM174A, FAM193A, FAM222A, FAM25G, FAM90A7, FANCC, FANCD2OS, FANK1, FASN, FAT1, FAT3, FAT4, FBLN2, FBP1, FBXL7, FBXO25, FBXO33, FBXO44, FBXO46, FBXW11, FCER1G, FCN1, FCN2, FEM1B, FER1L6, FGD3, FGF18, FGF8, FGFR2, FGFRL1, FHOD3, FITM2, FKBP10, FKBP4, FLRT1, FLRT3, FLVCR1, FMNL3, FN3K, FNDC1, FOLH1, FOXD2, FOXL1, FOXN3, FOXO3, FOXP4, FRG1, FRMD3, FRMD4A, FSCN1, FURIN, FYN, FZD1, GABARAPL1, GABRP, GALNT11, GALNT17, GALNT6, GALR1, GASK1B, GCK, GCSH, GDF10, GDI2, GFAP, GFRA1, GFRA2, GHITM, GHR, GHSR, GJB3, GLCCI1, GLO1, GLRX3, GLT1D1, GLUL, GLYAT, GLYATL3, GNA12, GNAL, GOLGA6D, GOLGA7B, GOT2, GP9, GPAM, GPC1, GPD1L, GPD2, GPR107, GPR149, GRB10, GRID1, GRIK2, GRIK3, GRIP2, GRK7, GRM7, GSAP, GSDMC, GSTO2, GTF2I, GUCA2A, GYPC, GZMB, H2AC1, HABP4, HADHA, HCN1, HCST, HDAC11, HELT, HELZ2, HEXIM2, HFM1, HHAT, HHLA1, HIVEP3, HK3, HKDC1, HMBOX1, HNMT, HNRNPL, HOMER2, HRG, HRK, HS3ST1, HS6ST1, HSBP1, HSD11B2, HSPA13, HSPA4, HTR1B, HTR3C, HTR3E, ICA1, ID2, IER5, IFI6, IGFBP7, IGFN1, IGSF5, IGSF9B, IL12A, IL12RB2, IL3, IL34, IL6R, IMMP2L, INHBB, INTS4, INTU, INVS, IP6K3, IPO5, IQCE, IQGAP2, IRF1, IRF4, IRF8, IRS2, IRS4, IRX1, IRX3, IRX4, IRX5, ITGA9, ITGB1, JPH2, JPH3, JUN, KAZALD1, KCNAB2, KCNC3, KCNE3, KCNG2, KCNG4, KCNJ2, KCNMA1, KCNMB2, KCNN3, KCNQ1, KCNQ2, KCNQ3, KCNQ5, KCTD12, KDM4B, KDM4C, KIAA0040, KIAA1614, KIF20B, KIF26A, KIF26B, KIF4B, KIF5B, KLF2, KLHDC4, KLRG2, KPNA3, KPTN, KSR2, L3MBTL4, LAMA1, LAP3, LAPTM5, LARGE1, LAT2, LBR, LDB3, LDLRAD4, LGALS3BP, LHPP, LHX5, LIAT1, LIMS2, LINGO1, LMBRD1, LMX1B, LNX2, LRFN5, LRGUK, LRMDA, LRP6, LRRC18, LRRC27, LRRC4C, LRRC74A, LRRK1, LRRTM1, LST1, LZTS1, MAD1L1, MAFA, MAGI1, MAL, MANEA, MANF, MAP1LC3A, MAP1LC3C, MAP3K12, MAP3K3, MAP9, MAPK10, MAST2, MATCAP2, MATN1, MB21D2, MBD5, MBL2, MBP, MC5R, MCTP2, MDGA1, ME3, MECOM, MED15, MED9, MEF2A, MEIS1, MFAP5, MGMT, MGST2, MICU3, MKI67, MKKS, MLLT10, MMEL1, MMP15, MMP16, MMS22L, MN1, MPG, MPPED1, MRM1, MRNIP, MROH1, MRPL33, MRPS11, MSL2, MT3, MT4, MTCL1, MTERF1, MTFR1, MTMR7, MTPN, MTR, MTRES1, MTRR, MUC20, MUC4, MUSK, MVK, MYH7B, MYL12A, MYL3, MYO1A, MYO1D, MYOF, MYOM2, MYOM3, MYPN, MYT1, MYT1L, NAALADL2, NAB2, NAGPA, NAPG, NARS2, NAV2, NBPF1, NBPF11, NCAPG, NCR2, NDFIP2, NDUFA8, NDUFS4, NDUFV2, NDUFV3, NEBL, NEURL1, NEURL1B, NFATC2, NFE2, NFKB2, NGFR, NIBAN2, NKIRAS2, NMBR, NOAZFP, NOL11, NPHP4, NPTX2, NPY, NR3C2, NRAS, NRG3, NRTN, NRXN1, NSMCE4A, NSUN6, NT5C2, NTM, NTNG2, NTPCR, NUAK2, NUP153, NUP210L, OAZ1, OBSCN, OGDHL, OLFM1, OLIG2, OPCML, OPRK1, OPTC, OR1N2, OR2AK2, OR2T6, OR4C45, OR4E2, OR52B2, OR52L1, OR5C1, ORM2, OTOP1, OTUB1, OTULIN, OXTR, P2RY14, PACRG, PADI1, PANK4, PANX3, PARN, PAX5, PAX9, PAXBP1, PCDH10, PCDH18, PCDH7, PCDHB13, PCGF6, PCMTD1, PCSK6, PDE4B, PDE4D, PDRG1, PEBP4, PELI2, PEX5L, PFKFB3, PFKFB4, PFKP, PGBD4, PGBD5, PGR, PHACTR3, PHF3, PHF8, PHKG1, PI3, PIAS1, PICALM, PIEZO2, PIK3IP1, PITRM1, PITX1, PLA2G12B, PLCB1, PLCG2, PLD6, PLEKHG6, PLEKHN1, PLG, PLPP3, PLPPR5, PLS3, PLXNA4, PLXNB2, PMAIP1, PMEPA1, PMF1, PNKP, PODXL, POM121L12, POTEA, POTED, POTEG, POTEH, POTEM, PPAT, PPCDC, PPM1D, PPP1CB, PPP1R16B, PPP1R26, PPP1R42, PPP2R2C, PPP3CC, PRAG1, PRDM1, PRDM16, PRDM2, PREP, PRIMA1, PRKAG2, PRKCQ, PRMT2, PROK2, PROKR2, PROX1, PRR5, PRSS1, PRSS35, PRSS58, PSAPL1, PSAT1, PSD3, PSKH1, PSMG4, PSTPIP1, PTF1A, PTPN21, PTPN5, PTPRN2, PTPRO, PTPRU, PTTG1, PXDC1, PXDN, PYGL, PYGO1, QKI, RAB10, RAB11A, RAB20, RAB31, RAB32, RAB33B, RAB35, RAB4A, RAB7A, RAC2, RAF1, RAG2, RALGAPA2, RALGDS, RALYL, RAMP3, RAPGEF1, RASSF2, RBBP8, RBFA, RBFOX3, RBM22, RBM34, RBM47, RCN1, REEP3, REG3G, RENBP, REPS1, REV1, RFLNA, RGS18, RGS6, RGS9, RGSL1, RHEX, RHOU, RHPN2, RILPL1, RMDN2, RNF144A, RNF144B, RNF149, RNF150, RNF213, ROBO1, ROR1, ROR2, RPAP3, RPL22L1, RPL38, RPN1, RPS5, RRAGC, RRM2, RSAD2, RSRP1, RTN1, RTN4RL1, S100B, S1PR1, SALL3, SALL4, SAMD4A, SAMD9, SARDH, SAXO6, SBF2, SCAI, SCARA5, SCFD2, SCO2, SCRN1, SCX, SDC1, SDC2, SDK1, SEL1L, SEMA5A, SESTD1, SETD4, SETD7, SGK1, SGMS2, SGO2, SH2B2, SH2D4B, SH2D7, SH3PXD2A, SH3RF3, SHANK2, SHC3, SHROOM3, SI, SIGLEC16, SIRPD, SIRT1, SIX1, SLAMF8, SLAMF9, SLC12A7, SLC19A1, SLC25A33, SLC25A4, SLC2A12, SLC2A4RG, SLC35H1, SLC38A6, SLC39A13, SLC45A3, SLC45A4, SLC46A2, SLC4A1, SLC4A10, SLC5A4, SLC6A7, SLC7A10, SLC9A5, SLCO2B1, SLCO5A1, SLF2, SLIT2, SLITRK6, SLX4IP, SMAD2, SMAD6, SMAD7, SMC6, SMOC2, SMYD3, SNAI2, SNRPG, SNTB1, SNTG2, SNTN, SNX14, SNX29, SNX30, SNX33, SOCS1, SOCS6, SORBS2, SORCS1, SORCS3, SORL1, SOWAHC, SOX1, SOX14, SOX2, SP1, SP110, SP3, SP4, SPAG11A, SPINK2, SPOCK3, SPRY3, SPSB1, SQOR, SRBD1, SRRM4, SSH1, SSTR2, ST3GAL1, STAB1, STARD3, STAT1, STIL, STIM2, STK17A, STK35, STXBP4, STYX, SV2B, SYNDIG1, SYNPO, SYT4, SYT6, TACR3, TAF1B, TAF4, TAFA3, TAFA5, TAGLN3, TANC2, TANK, TARP, TAS2R40, TASOR, TBC1D19, TBC1D2, TBC1D22A, TBC1D22B, TBC1D32, TBC1D5, TBC1D7, TBC1D9B, TBCEL, TBL3, TBX20, TBX3, TBXAS1, TCERG1L, TCF21, TCF4, TCFL5, TCOF1, TEKT4, TERT, TESC, TET3, TEX36, TFF3, TGFBR2, THBS2, TIGAR, TINAGL1, TLR7, TM9SF4, TMC1, TMCO4, TMEM120A, TMEM132C, TMEM132E, TMEM135, TMEM18, TMEM38A, TMEM38B, TMEM39B, TMEM44, TMEM92, TMEM9B, TMPO, TMSB10, TMTC1, TNN, TNP1, TOR1AIP1, TOX, TOX2, TOX3, TP53TG3, TPD52, TPM1, TPPP, TPRG1, TRAF1, TRAF2, TRAPPC11, TRAPPC9, TRIB2, TRIM43, TRIM62, TRIM8, TRNAU1AP, TRPM6, TSN, TSPAN32, TSPAN33, TSPAN9, TTC1, TTN, TTPA, TUBA3E, TUBB2A, TUBGCP3, TUT7, TYROBP, U2AF1, UBA6, UBAC1, UBTD1, UCHL1, UCN3, UNC119, UNC13A, UNC45B, UNC5A, UNC5C, UNC93A, UPF3A, URI1, USE1, USP17L2, USP20, UST, UTF1, UTP18, UTS2R, UVSSA, UXS1, VAPA, VASH1, VDAC3, VEZT, VILL, VIRMA, VOPP1, VPREB1, VPS13B, VPS26C, VSTM2L, VWA2, VXN, WASF3, WDR27, WDR4, WDR48, WDR91, WHRN, WNT7B, WTIP, XDH, XIRP2, XKR4, XKR6, XPO1, YAE1, YJU2, ZBTB2, ZBTB7C, ZBTB8B, ZC3H3, ZDHHC23, ZDHHC7, ZEB2, ZFAT, ZFP14, ZFP36L2, ZFP41, ZFP42, ZFPM2, ZFR, ZFYVE21, ZFYVE28, ZHX3, ZIC3, ZIC5, ZMIZ2, ZNF133, ZNF248, ZNF273, ZNF383, ZNF385D, ZNF536, ZNF565, ZNF605, ZNF639, ZNF678, ZNF721, ZNF74, ZNF76, ZNF778, ZNF835, ZNF875, ZPBP, ZPLD1, ZRANB2, ZSCAN5A, ZZZ3

Column: leu201249x3.xls-genes_lists_unique_and_common-genes_only_in_patients_A_B
Caption: Click here for additional data file
Genes (757): AADAT, ABCB9, ACHE, ACO1, ACP3, ACTG1, ACVR1, ADAM21, ADAMTS14, ADAP1, ADAT2, ADAT3, ADCY4, ADCY9, ADGRA1, ADGRB3, ADRA1D, AFF3, AGA, AGAP3, AK1, AK8, AKR1D1, AKTIP, ALDH16A1, ALG10, ALG10B, ALMS1, AMBRA1, AMD1, ANKRD30BL, ANKRD49, ANO10, ANP32E, ANXA2R, AP1M1, API5, APOBEC1, APOC1, APPL2, AQP9, ARHGEF25, ARID1A, ARID5B, ARL4A, ARPC1B, ARRB1, ART1, ASB8, ASIC4, ATF5, ATF7IP2, ATG4C, ATP4A, ATXN7, ATXN7L1, AVP, B4GALNT4, B9D1, BAGE, BAGE3, BAIAP2, BAIAP2L2, BAZ2A, BCL7A, BICC1, BIRC3, BLOC1S4, BMP3, BNIP3L, BOLA3, BRINP3, BST2, BUB3, C11orf21, C11orf24, C11orf86, C16orf78, C16orf86, C1orf116, C1orf174, C20orf144, C9orf72, CABCOCO1, CALY, CAMK1D, CAPN10, CARD9, CASP7, CAT, CATSPER1, CATSPER2, CBLL1, CBLN4, CCDC167, CCDC57, CCL26, CCSER2, CCT8L2, CD163L1, CD1B, CD2AP, CD320, CD7, CDC27, CDH8, CDK14, CDK17, CDPF1, CDYL, CEBPG, CELA1, CEMP1, CEP120, CETN3, CFAP418, CFD, CHCHD3, CHD3, CHN2, CHPT1, CHRNA9, CIBAR1, CIZ1, CLCN7, CLDN10, CLDN3, CLIP1, CLIP4, CLTC, CMTM6, CNOT2, CNOT3, COL21A1, COL4A5, COMP, COPRS, COXFA4L3, CROCC, CRYBB1, CSF1, CSF2, CSF2RB, CSTF2T, CTDSPL2, CTF1, CTNNA3, CTU1, CWC27, CXorf51A, CYFIP2, CYP11A1, CYP2A6, DAPK1, DBNL, DDHD2, DDX51, DEFB115, DEGS2, DENND1B, DENND5A, DGCR6, DGCR6L, DHFR, DHRS11, DISP2, DKK2, DLEC1, DLGAP2, DLX2, DMAC1, DMRT1, DNAH10, DNAJB12, DNAJB2, DNAJB8, DNAJC1, DNAJC13, DOK1, DOK3, DPEP3, DYNC2I1, DYNLRB2, EAPP, EEF2K, EEF2KMT, EEFSEC, EIF4A2, ELL2, ELOF1, EMB, EPB41, EPHA3, EPHA6, EPHB1, EPHB3, EPM2AIP1, EPS15L1, ERGIC1, ERLIN1, ETFDH, EXTL3, F13A1, FAAH2, FADS3, FAM117A, FAM184A, FAM86B1, FAM86B2, FANCC, FAR2, FBXO28, FBXO31, FBXO4, FBXO47, FCMR, FER, FER1L6, FHOD1, FIGNL2, FIS1, FLCN, FOCAD, FOLH1, FOXD4L3, FOXD4L5, FOXD4L6, FOXO3, FPR3, FRG1, FRG2, FRG2C, FRMD4B, FSD1L, FST, FSTL3, FXYD2, GABPB1, GADD45B, GADD45G, GAK, GARRE1, GATAD2A, GCA, GCFC2, GDF6, GGA3, GHRL, GINS4, GK2, GLG1, GLS, GNA13, GNAQ, GP1BB, GPN1, GPR153, GPR183, GRAP, GSTM2, GTF2A1, GTF2IRD2B, GUCD1, GYPC, H2AZ2, H3-3A, HAPLN4, HCN1, HECTD1, HECTD2, HEXB, HHIP, HMBS, HNRNPUL1, HORMAD2, HS3ST3B1, HSBP1, ICAM1, IGF1R, IKBKB, IL17RC, IL1RN, IL27, IL37, IL7, ILKAP, IMPA2, ING1, INPP5D, INSIG1, IRAK3, IRS1, IRX1, ITGA2B, ITGA9, ITGAE, ITGAX, JRKL, KCNH2, KCNJ12, KCNMA1, KCNN4, KCNV1, KCNV2, KCTD7, KIAA2013, KIF13A, KIF2A, KIF2C, KLF16, KLF2, KLHL23, KPTN, KRIT1, LACC1, LAMA5, LATS1, LCMT1, LCN6, LDLRAD2, LGALS9C, LGR6, LIMS1, LINGO1, LIPM, LMCD1, LMNB1, LNPK, LRCH4, LRP1, LRP10, LRP3, LRRC27, LRRC34, LRRC37A3, LRRC43, LRRFIP1, LSAMP, LSM7, LTBP3, LTK, LY86, LYRM7, MAD1L1, MAMDC2, MAML1, MAN2A1, MANBAL, MAP3K1, MAP3K6, MAPK13, MAPK7, MAPKBP1, MBOAT4, MBOAT7, MCM4, MDM2, MDN1, MEOX1, MET, MEX3C, MGA, MGAT5, MICAL3, MID1IP1, MIGA2, MIS18BP1, MME, MMEL1, MN1, MOB3C, MREG, MRPL23, MRPS18C, MRPS22, MRPS27, MTHFS, MTIF3, MTMR10, MTRR, MUC2, MUC6, MX1, MX2, MYL10, MYL6, NAA40, NAF1, NBAS, NBPF10, NCALD, NCAPD2, NCAPG2, NCF4, NCOA4, NDUFB5, NDUFC2, NECTIN1, NEK3, NENF, NFAM1, NFIX, NFX1, NID1, NIN, NMRK2, NOD2, NRARP, NRCAM, NRIP3, NRSN1, NSD1, NSD2, NSMCE1, NT5C, NT5DC3, NT5M, NTMT1, NTN5, NUDT19, NUDT5, NUP93, OAT, OLFM1, OPN1LW, OR2T1, OR4A47, OR4C46, OR4F3, OR4Q3, OR8G5, OR9I1, OSBPL5, OTP, OVOL1, P2RX2, PAOX, PARD6A, PARK7, PARP10, PARVB, PAX6, PBRM1, PBX1, PBX4, PCCB, PCED1B, PCM1, PCMTD2, PDCD1, PDE3B, PDE4A, PDE7A, PDE9A, PDLIM1, PDLIM2, PDS5B, PDSS2, PELI1, PER1, PGA3, PGD, PHETA1, PHLDA2, PHRF1, PID1, PIM1, PINX1, PIP5K1C, PLCB4, PLCL2, PLEKHA5, PLEKHM3, PLPP1, PLPP7, PLPPR4, PLPPR5, PMF1, PMP22, PNPLA6, POLR3H, POTEA, PPAN, PPIB, PPM1K, PPP1R14A, PPP1R21, PPP2R2D, PPP2R5C, PPP4R3C, PRCP, PRDM1, PRDM11, PRKRIP1, PRM1, PRPSAP2, PRR14, PRR18, PRSS2, PRSS8, PSEN1, PSIP1, PSMA1, PSMD14, PSMG1, PTAFR, PTGDS, PTGER2, PTGES2, PTHLH, PTK6, PTPRJ, PTPRN2, PTX3, PUM2, QPCTL, QSOX2, RAB11FIP3, RAB3IP, RABGGTA, RAP1GDS1, RARG, RB1CC1, RBM6, RD3, RDH5, RFC1, RFK, RGR, RGS1, RGS6, RHOF, RHOH, RHPN1, RIC1, RIC3, RIMBP3, RIMOC1, RIPK4, RMDN3, RMI1, RNF111, RNF126, RNF141, RNF187, RNF216, RNF220, RNFT1, ROPN1L, RPL22L1, RRAGA, RRBP1, RRM2B, RSAD1, RTN4R, RUFY4, RWDD2A, SACK1A, SAMD14, SAXO5, SC5D, SCYL1, SCYL3, SDHB, SDK2, SEMA6D, SENP5, SERAC1, SERBP1, SERINC2, SERPINB6, SERPINF2, SFR1, SGCG, SH3GL2, SH3GLB1, SIGLEC12, SIL1, SIPA1L1, SKAP2, SKIL, SLC22A16, SLC2A6, SLC35E1, SLC43A2, SLC44A1, SLC47A1, SLC4A1, SLC52A1, SLC67A1, SLC67A2, SLCO1C1, SLFNL1, SLX9, SMIM14, SMIM15, SMPD2, SNRNP200, SNTB1, SNX30, SOCS1, SORCS1, SP4, SPACA9, SPDL1, SPDYC, SPDYE1, SPDYE2, SPHKAP, SPIN4, SPINK6, SPOCD1, SPTLC3, SPTSSA, SRD5A3, SRP14, SRP54, SSH3, STMN3, STOML2, STOML3, STON2, STX11, STX2, STX4, STXBP1, SUCLG2, SUPT3H, SURF6, SYNE1, SYNGAP1, SYPL1, SYT5, SYT6, SYTL3, SYVN1, TAB2, TAF4, TAFA5, TAGLN2, TBC1D24, TBL1X, TBXA2R, TCF20, TCFL5, TENM2, TENT4B, TEX30, TFDP1, TH, THBS1, THRAP3, TINAGL1, TM9SF2, TM9SF3, TMC1, TMCO1, TMEM120B, TMEM135, TMEM18, TMEM215, TMEM216, TMEM252, TMEM267, TMEM39B, TMEM64, TMEM65, TMEM88, TMPRSS9, TMSB4Y, TMTC1, TNFAIP8, TNFSF4, TNIP1, TNS3, TNS4, TOMM40, TOP1MT, TP53TG3, TPO, TPR, TPRA1, TRAF1, TRAF3IP3, TRAPPC3, TRAPPC8, TRDN, TRIM2, TRIM25, TRIM47, TRIM48, TRIP6, TRNAU1AP, TRNT1, TSFM, TSG101, TSPAN2, TTC39C, TTLL12, TUBB4B, TUBGCP6, TUT7, TXNDC11, UBE2I, UBE2Q1, UBE2R2, UCN2, UGT8, UNC13D, UNC45B, USP17L2, USP18, USP48, USP9X, VAT1, VPS53, WBP2, WDR4, WNT10A, XPO4, YBX2, YES1, ZBED3, ZBTB14, ZBTB46, ZC3H12B, ZC3H3, ZC3HAV1, ZDHHC14, ZDHHC18, ZDHHC20, ZFP69B, ZFPM1, ZKSCAN1, ZNF107, ZNF266, ZNF285, ZNF292, ZNF398, ZNF429, ZNF439, ZNF500, ZNF529, ZNF557, ZNF648, ZNF687, ZNF69, ZNF703, ZNF704, ZNF716, ZNF732, ZNF74, ZNF750, ZNF775, ZNF804A, ZNF853, ZNF92

Column: leu201249x3.xls-genes_lists_unique_and_common-genes_only_in_Kasumi-1
Caption: Click here for additional data file
Genes (1908): A2M, A4GALT, AAAS, AAK1, AARS1, ABCA2, ABCA4, ABCB4, ABCD3, ABHD12B, ABHD17C, ABI1, ABI3, ABI3BP, ABL1, ABLIM1, ABRAXAS1, ABTB1, ACAD9, ACAP1, ACOT11, ACOT7, ACOX3, ACP7, ACSF3, ACSL6, ACSS1, ACTBL2, ACTN1, ACTN4, ACY3, ADAMTS1, ADAMTS10, ADAMTS15, ADARB1, ADCK5, ADGRB1, ADGRD1, ADGRF3, ADGRG1, ADGRL3, ADI1, ADIPOQ, ADORA1, ADORA2B, ADORA3, ADRB1, ADRB2, ADRM1, AFAP1L1, AFF1, AGAP2, AGO2, AGPAT5, AGTR1, AHDC1, AIF1, AIFM2, AK2, AK5, AKAP11, AKAP7, AKAP8L, ALAD, ALDH3B1, ALOX15, ALOX15B, AMACR, AMBP, AMER3, AMIGO1, AMPD3, AMZ1, ANAPC7, ANGPTL1, ANGPTL2, ANK2, ANKDD1A, ANKFN1, ANKH, ANKRD10, ANKRD13D, ANKRD2, ANKRD29, ANKRD44, ANKRD46, ANKRD55, ANKS6, ANLN, ANTXR1, ANTXR2, ANXA6, AOAH, AP4E1, AP5Z1, APBA2, APCDD1, APOBEC3H, APOH, APOLD1, AQP3, ARF3, ARGLU1, ARHGAP18, ARHGAP19, ARHGAP21, ARHGAP24, ARHGAP27, ARHGAP28, ARHGAP30, ARHGAP45, ARHGAP8, ARHGEF1, ARHGEF17, ARHGEF18, ARHGEF3, ARHGEF6, ARHGEF7, ARID1B, ARK2C, ARL11, ARL17B, ARL6IP1, ARL6IP4, ARMC2, ARMC7, ARRDC2, ARRDC4, ARSB, ARSG, ARTN, ASAH2, ASB2, ASCC3, ASIP, ASNS, ASXL2, ATAD2B, ATF1, ATF7IP, ATG16L1, ATG16L2, ATOH8, ATOSB, ATP10D, ATP12A, ATP1A4, ATP2C2, ATP5MK, ATP6V0A1, ATP8A1, AVIL, AVPI1, AZIN1, B3GNT2, B3GNT8, BAG3, BAIAP3, BARHL1, BARX2, BCAN, BCAR3, BCAS1, BCDIN3D, BCKDHA, BCL11A, BCL6, BCL9L, BCO2, BCOR, BEGAIN, BEND6, BEST4, BHLHA15, BHLHE23, BID, BIK, BIN3, BLNK, BLVRB, BMP1, BMP2, BOC, BORCS5, BRF1, BRI3BP, BRPF3, BTD, C10orf53, C10orf71, C15orf61, C15orf62, C17orf100, C17orf58, C18orf32, C19orf33, C1GALT1C1, C3, C5orf15, C5orf34, C6orf89, C8orf74, CA5A, CACNA2D2, CALHM3, CAMK2G, CAMSAP1, CAMTA1, CAP1, CAPN11, CAPN13, CAPZA2, CARD11, CARHSP1, CASKIN2, CATSPERQ, CBLN3, CBX4, CBX5, CBY2, CC2D1B, CCDC110, CCDC112, CCDC13, CCDC169, CCDC170, CCDC171, CCDC18, CCDC22, CCDC25, CCDC28A, CCDC70, CCDC71, CCDC81, CCDC88C, CCDC92, CCIN, CCKAR, CCL17, CCL3L3, CCL4, CCL4L1, CCND1, CCNE2, CCNH, CCNQ, CCR1, CCR3, CCR6, CCR7, CD14, CD1C, CD2, CD207, CD3E, CD48, CD55, CD6, CD63, CD72, CD79A, CD93, CDC42EP2, CDC42EP3, CDCP1, CDH1, CDH3, CDH5, CDH9, CDK3, CDK5RAP1, CDK5RAP3, CDK6, CDKL1, CDKN1A, CDKN1B, CDR2L, CEACAM1, CEACAM3, CEACAM4, CEBPA, CEBPD, CELF4, CEMIP2, CENPF, CENPM, CEP170, CEP192, CEP250, CEP44, CEP57L1, CERK, CERS6, CFAP20, CFAP20DC, CFAP47, CFHR1, CFLAR, CHAD, CHAT, CHCHD1, CHCHD6, CHD4, CHD7, CHIC2, CHMP6, CHRNA1, CHRNB3, CHST13, CIROZ, CISH, CITED2, CITED4, CLBA1, CLDN12, CLDN19, CLDN4, CLDN9, CLDND2, CLEC10A, CLEC17A, CLEC1A, CLEC2A, CLEC2L, CLEC3B, CLEC4D, CLEC4E, CLIC3, CLIC4, CLIC5, CLNK, CLOCK, CLRN3, CMIP, CNKSR3, CNNM4, CNPY3, CNR1, CNTLN, CNTNAP5, COA7, COL5A1, COL6A2, COL6A3, COL6A6, COL8A1, COL9A2, COLEC12, COLGALT2, COMMD10, COMT, COQ2, COQ8A, CORIN, CORO1A, CORO1C, CORO2B, CPA1, CPA6, CPD, CPLX2, CPNE2, CPNE3, CPT1A, CPZ, CRACD, CRADD, CRELD2, CRHR2, CRK, CRTAM, CRTC3, CSF1R, CSGALNACT2, CSK, CSNK1G2, CSNK2A3, CSPG4, CST3, CTDP1, CTDSP2, CTNNBIP1, CTNNBL1, CTR9, CTSE, CTSG, CTSH, CTTNBP2, CUZD1, CX3CR1, CXCL2, CXCR3, CXCR5, CXorf49, CXorf65, CYP17A1, CYP2E1, CYRIB, CYSTM1, DAG1, DAO, DAOA, DAZAP2, DBI, DBN1, DCAF12, DCAKD, DCLRE1C, DCP1B, DCPS, DCSTAMP, DCTD, DDIT4L, DDX27, DEFB112, DENND2D, DENND4B, DEPDC1B, DEPDC7, DGKG, DGKH, DGUOK, DHTKD1, DHX15, DHX34, DIAPH3, DIO3, DIPK1C, DKK1, DLEU7, DLG1, DLG5, DLK1, DLST, DMBX1, DMRTA2, DMXL2, DNAAF11, DNAH1, DNAH14, DNAI2, DNAJA2, DNAJC5B, DNM2, DOCK11, DONSON, DPEP2, DPH3, DPP8, DPYSL4, DRC8, DSC3, DSCAML1, DSTN, DTWD1, DTX1, DTX2, DUSP19, DUSP2, DUSP22, DUSP29, DUSP6, DYNC1LI1, DYRK1A, DYRK2, DYRK3, DYSF, E2F3, EAF1, ECHDC3, ECI2, ECT2, EDN1, EDN2, EED, EEIG1, EFCAB13, EFCAB3, EFCC1, EFNA5, EFNB1, EGFLAM, EGR2, EHBP1, EHBP1L1, EHD3, EHF, EIF1, EIF1B, EIF2S2, EIF4ENIF1, EIF5, ELAVL1, ELF2, ELL, ELN, ELOVL5, EMILIN3, EML1, EMP1, EMX2, EN2, ENO1, ENOX1, ENPEP, ENPP6, ENTPD1, ENTPD2, EPDR1, EPHA1, EPHA2, EPN2, EPPK1, EPS8L3, EPX, ERBIN, ERC1, ERC2, ERCC1, ERG, ERMN, ESCO1, ESD, ESF1, ESM1, ESYT1, ETHE1, ETS1, ETV5, ETV6, ETV7, EVA1B, EVPL, EXD3, EXOC2, EXOC3L4, EXOC6B, EXT1, F2RL3, FABP2, FABP7, FAM110A, FAM111A, FAM120B, FAM135B, FAM151A, FAM171A1, FAM193A, FAM3D, FAM43A, FAM76B, FAM8A1, FAM9C, FAN1, FASLG, FAXDC2, FBLN1, FBP1, FBP2, FBXL14, FBXL22, FBXL4, FBXO15, FBXO25, FBXO32, FBXO33, FBXO5, FBXW11, FBXW8, FBXW9, FCAMR, FCGR2A, FCGRT, FCHO1, FCRL5, FERMT3, FGD3, FGF14, FGF18, FGF23, FGF9, FGFBP2, FGL2, FHL2, FHL3, FHOD3, FIGNL1, FKBP5, FKBP9, FLI1, FLNA, FLRT2, FLT4, FMNL2, FNDC7, FNTA, FOXA1, FOXA2, FOXD1, FOXE1, FOXK2, FOXN1, FOXP1, FOXP4, FPGS, FRG2B, FRMPD2, FSCN1, FUNDC2, FUT7, FUT8, FXN, FYB1, FYN, GAB2, GAB3, GABARAPL1, GABBR2, GABRB1, GABRG2, GABRR2, GADD45A, GALNT1, GALNT12, GALNT14, GALNT15, GALNT3, GALNT7, GALNTL6, GAN, GAPDHS, GAS2L1, GAS2L2, GAS6, GATB, GBE1, GCH1, GDF15, GDPD5, GET1, GFPT1, GFRA2, GGT1, GHRH, GIMAP5, GKN2, GLRX, GLT8D1, GLT8D2, GMEB2, GNAI2, GNB1L, GNG5, GNLY, GNPAT, GNS, GOLGA2, GOLGA7B, GOLIM4, GOLM1, GOLPH3, GOSR2, GP6, GPC5, GPC6, GPHN, GPR132, GPR135, GPR137B, GPR142, GPR157, GPR160, GPR171, GPR26, GPR55, GPR6, GPR88, GPRC5C, GPX1, GRAMD1C, GRHL2, GRIP2, GRK2, GRM2, GRM4, GSAP, GSDMB, GSDME, GSG1L, GSK3B, GSR, GSTA4, GTF2A2, GTF2IRD1, GTF3C1, GTSF1L, GUCA1A, GYPB, GYPE, GZMA, H2AB3, H4C8, HAAO, HACE1, HAND2, HAS1, HAS3, HAUS2, HCK, HCRT, HDAC10, HDAC5, HDAC7, HDC, HEXD, HIBADH, HIC1, HIC2, HIF1A, HIF1AN, HIPK1, HK1, HK2, HLA-E, HLX, HM13, HMGCS1, HMGXB3, HMHB1, HMOX2, HNMT, HNRNPA0, HNRNPAB, HOOK2, HOPX, HOXA1, HOXB1, HOXC12, HRH2, HS3ST6, HSD17B10, HSF2BP, HSP90AA1, HSPA4L, HSPA9, HSPB1, HVCN1, ICA1, ICAM4, ID1, IDH2, IER5L, IFITM2, IFNGR2, IFNLR1, IFT22, IGF2BP3, IGFBP3, IGFBP4, IGFBPL1, IGLL1, IKBKE, IKBKG, IL10RA, IL10RB, IL12RB1, IL16, IL17RE, IL1A, IL1B, IL1R2, IL20RA, IL21, IL3, IL4R, IL6R, IL6ST, INF2, INHBA, INO80C, INPP5F, INTS1, INVS, IPCEF1, IQSEC2, IRF5, IRF7, IRX3, IRX4, IRX5, ISYNA1, ITFG1, ITGA3, ITGA6, ITGAD, ITGB1BP1, ITGB3, ITGB7, ITIH5, ITM2A, ITPA, ITPKA, ITPR1, ITPRIPL1, IWS1, JAG1, JAG2, JAML, JCAD, JDP2, JMJD4, JPH3, JUN, JUNB, JUP, KALRN, KANSL1L, KAT2B, KBTBD6, KCNIP1, KCNIP2, KCNJ15, KCNK12, KCNMB1, KCNMB2, KCTD12, KCTD15, KDM3A, KDM8, KDR, KIAA0825, KIF18A, KIF23, KIF25, KIF26B, KIF5B, KIT, KLC1, KLC2, KLF6, KLHL22, KLHL25, KLHL38, KLHL6, KLLN, KLRF1, KNG1, KRABD3, KRABD4, KRAS, KRT7, KRT8, KRT80, KRTAP19-8, KRTAP5-11, KRTAP5-7, KRTAP5-8, KRTAP5-9, KYNU, LACTB2, LAIR1, LAMA3, LAMB3, LAMC3, LAMP1, LAMP2, LAPTM4B, LARGE2, LARP1B, LARP4B, LARS2, LCK, LCOR, LCORL, LCTL, LDB1, LDB2, LDHA, LDLRAD3, LENEP, LGALS1, LGALS2, LGALS3, LHX2, LIF, LILRA3, LILRA6, LIMD1, LIMS2, LIPC, LKAAEAR1, LMBR1, LMBRD1, LMNTD1, LMO1, LNX1, LNX2, LOC391322, LONRF2, LOXL1, LOXL4, LPAR1, LPAR5, LPCAT3, LRFN4, LRP5, LRRC1, LRRC2, LRRC61, LRRC71, LRRC8A, LRRC8C, LRRTM1, LRRTM4, LRTM2, LSM14B, LSM8, LSP1, LTA, LTA4H, LTB4R, LUZP1, LY9, LYN, LYPD6B, LYSMD4, LYZL2, LYZL4, LZTS1, MACROH2A1, MADD, MAF, MAFG, MAGEB16, MAGEF1, MAGI1, MAGIX, MALT1, MAML3, MAP1S, MAP3K12, MAP3K14, MAP3K3, MAP6D1, MAP7D2, MAPK8, MAPK8IP3, MAPKAPK3, MAPRE3, MAST2, MAT2A, MATK, MBD6, MBOAT1, MC1R, MC4R, MCAT, MCC, MCEMP1, MCMBP, MCPH1, MCU, MDFI, MDGA1, ME3, MED12L, MED14, MED15, MED23, MED27, MED8, MEP1A, METTL22, METTL4, MFAP4, MFSD2A, MGARP, MGAT2, MGAT4A, MGAT4B, MGAT5B, MGLL, MICAL2, MICALL1, MICALL2, MIER1, MILR1, MKI67, MKNK1, MLKL, MMADHC, MMD, MMP14, MMP15, MMP25, MMP28, MPO, MRC2, MRGPRE, MROH6, MRPL14, MRPL36, MRPL37, MRPL53, MRPL58, MRPS9, MS4A15, MSL3, MSRA, MTA1, MTHFD1L, MTMR1, MTRES1, MTSS2, MTURN, MVK, MYL12B, MYL2, MYL4, MYLK, MYO18A, MYO1B, MYO1E, MYO1G, MYO7A, MYOM2, MYORG, N4BP1, NABP1, NAGA, NALF1, NAV3, NBEAL2, NBPF1, NBPF4, NBPF6, NBR1, NCF2, NCK2, NCLN, NCOA2, NCR2, NCS1, NDFIP2, NDP, NDST3, NDST4, NDUFA12, NDUFAF6, NDUFB6, NDUFB9, NDUFS4, NDUFS5, NECTIN2, NECTIN3, NEDD4L, NEDD9, NEK11, NEK6, NEK7, NEURL1, NEUROG2, NFATC2, NFKBIL1, NGFR, NHERF1, NHSL3, NKG7, NKIRAS1, NKPD1, NKX6-2, NLGN1, NLRC3, NLRC5, NLRP2, NLRP3, NMBR, NOS2, NOTCH1, NOTCH3, NOTUM, NPAS1, NPHP4, NPTXR, NPVF, NR4A2, NR5A2, NR6A1, NRGN, NSF, NSMCE3, NT5E, NTAN1, NTRK1, NTRK2, NTSR1, NTSR2, NUAK2, NUCB2, NUDCD1, NUDCD3, NUDT1, NUDT16, NUP210L, NUP42, NUTF2, NXPE4, NXPH2, NXPH3, OAF, OCSTAMP, ODAD1, ODR4, OLFM4, OLFML2A, OLFML2B, ONECUT3, OPA1, OPRK1, OPRM1, OR1D5, OR4C12, OR4D1, OR52K2, OR5A2, OR8B12, ORAI1, OSBPL3, OSM, OTOF, OTOL1, OTUD7B, OXR1, P2RX3, P2RY11, P2RY6, P4HA3, PACRG, PACS2, PADI1, PAG1, PAK1, PAK4, PALD1, PANX1, PAPOLG, PAQR6, PARD3, PARP8, PARS2, PAX3, PAX5, PC, PCDH10, PCDH15, PCDH20, PCDH7, PCDHGC5, PCNT, PCOLCE, PCSK9, PDCD1LG2, PDE2A, PDE6B, PDE6H, PDGFA, PDGFRA, PDIA5, PDLIM3, PDLIM7, PDXK, PDZD4, PEX14, PFDN1, PFKFB4, PFKP, PGBD5, PGF, PGLS, PGM2, PHACTR1, PHACTR3, PHAF1, PHB1, PHC2, PHC3, PHF19, PHF20L1, PHF8, PHLDA1, PHOX2A, PHYHD1, PICALM, PIGK, PIGV, PIK3AP1, PIK3C2B, PIK3C3, PIK3CG, PIK3R1, PILRA, PISD, PITPNC1, PKD1, PKHD1, PKP2, PLA2G6, PLAAT4, PLAU, PLAUR, PLCB1, PLCG1, PLCXD2, PLCXD3, PLEK, PLEK2, PLEKHB2, PLEKHG3, PLEKHO2, PLIN3, PLP1, PLVAP, PLXNA4, PLXND1, PMM1, POC1A, PODN, PODXL2, POLE, POLR2J, POU2AF2, POU2F1, POU3F3, PPARGC1A, PPDPFL, PPFIA4, PPIAL4E, PPM1F, PPM1L, PPP1CB, PPP1CC, PPP1R12A, PPP1R14C, PPP1R27, PPP1R2C, PPP1R3G, PPP1R9B, PPP3CA, PPP6R1, PRAG1, PRDX1, PRDX6, PREP, PRG2, PRICKLE1, PRKAB1, PRKAG1, PRKCA, PRKCH, PRKCZ, PRKD2, PRKX, PRL, PRMT2, PRMT3, PRMT7, PROCA1, PROP1, PROSER2, PROX2, PRP4K, PRRC2B, PRRG1, PRSS1, PRSS38, PRSS55, PSAP, PSCA, PSD3, PSD4, PSEN2, PSMA7, PSMB1, PTBP2, PTEN, PTGER1, PTGIR, PTGS1, PTH1R, PTH2R, PTP4A2, PTP4A3, PTPDC1, PTPN12, PTPN20, PTPN23, PTPN4, PTPRCAP, PTPRH, PTPRO, PTPRS, PURA, PWWP2B, PXDN, QKI, QPCT, RAB10, RAB12, RAB18, RAB20, RAB24, RAB27B, RAB3A, RAB3GAP1, RAB42, RAB4A, RAB7A, RABGAP1L, RABGEF1, RAE1, RAG2, RALB, RALGPS1, RAMP3, RANBP3L, RANBP9, RAP1B, RAP1GAP, RAP2A, RAPGEF2, RAPGEF4, RARB, RASA2, RASA4, RASAL3, RASEF, RASGEF1A, RASGRF1, RASGRP3, RASL11B, RASSF4, RBFA, RBM20, RBM8A, RBMS2, RBMS3, RBPJ, RCOR1, REEP3, REEP4, RELA, RET, RETN, RETREG1, REV3L, RFC2, RFTN1, RFX2, RGCC, RGS10, RGS13, RGS16, RGS19, RHBDD2, RHBDL3, RHOQ, RHOU, RHPN2, RILPL1, RIMS2, RIN3, RIPOR2, RMDN1, RMND5B, RNASE3, RNF122, RNF139, RNF157, RNF168, RNF19A, RNF214, RNGTT, RNLS, ROCK1, ROCK2, ROGDI, RORB, RPL32, RPL37A, RPL38, RPS14, RPS24, RPS3A, RPS6KA4, RPS6KC1, RPUSD3, RRAGC, RRAS2, RRM1, RSPH1, RSPH14, RTN4, RTP5, RUMY1, RUNDC3B, RYK, S100A11, S100A4, S100A5, S100A8, S100P, S1PR1, S1PR4, SACK1G, SAMSN1, SAP30BP, SASH1, SATB1, SATB2, SBNO2, SCARB1, SCD, SCFD2, SCML4, SCNN1A, SCT, SDR39U1, SDS, SEC13, SECISBP2, SEH1L, SELENOH, SELENON, SEMA3D, SEMA4A, SEMA4D, SEMA6A, SEMA7A, SEPSECS, SERPINE3, SERPING1, SERTAD1, SETX, SF3A3, SFT2D1, SFXN5, SGMS2, SGO2, SGSM3, SGTA, SH2D1A, SH2D3C, SH2D4B, SH3KBP1, SH3PXD2B, SH3TC2, SHANK1, SHB, SHE, SHH, SHISA4, SHISA5, SI, SIGLEC1, SIGLEC10, SIGLEC16, SIGLEC5, SIGLEC6, SIGLEC9, SIRPA, SIRPB1, SIRT1, SIT1, SKAP1, SLA2, SLC14A2, SLC15A1, SLC16A3, SLC16A5, SLC16A6, SLC18A1, SLC19A1, SLC22A12, SLC22A14, SLC22A8, SLC25A10, SLC25A13, SLC25A19, SLC25A25, SLC25A28, SLC25A30, SLC25A43, SLC29A1, SLC29A3, SLC2A12, SLC2A3, SLC2A8, SLC30A1, SLC31A2, SLC35F2, SLC36A1, SLC37A2, SLC38A10, SLC38A6, SLC38A8, SLC39A11, SLC45A3, SLC48A1, SLC5A1, SLC6A12, SLC6A6, SLC6A7, SLC6A9, SLC7A1, SLC7A11, SLC7A6, SLC9A1, SLC9A8, SLCO2A1, SLCO4A1, SLCO4C1, SLITRK1, SLITRK2, SLX4IP, SMARCC1, SMG9, SMIM21, SMIM29, SMPD3, SMURF2, SMYD1, SNAI1, SNAI3, SND1, SNN, SNRK, SNTB2, SNU13, SNX13, SNX18, SNX7, SNX9, SOAT2, SOCS6, SP1, SP3, SP7, SPAG4, SPANXN4, SPATA4, SPATC1, SPATS1, SPECC1, SPIDR, SPIN1, SPINK2, SPNS2, SPOPL, SPP1, SPRED1, SPRED2, SPRY4, SPSB4, SPTBN2, SPTBN5, SRCAP, SRCIN1, SREBF1, SRGAP3, SRGN, SRPK2, SRSF4, SS18, SSBP3, SSPN, SSR1, SSTR2, SSTR4, ST14, ST3GAL2, ST3GAL4, ST3GAL5, ST6GAL1, ST8SIA3, ST8SIA4, STAMBPL1, STIL, STIM2, STK11IP, STK16, STK17A, STK32B, STK38L, STK40, STN1, STPG4, STRAP, STRN3, STRN4, STUM, STX1A, STX6, STXBP5, STYK1, SUGCT, SULF1, SULT1C3, SUSD3, SUSD6, SV2B, SVIL, SVOPL, SWI5, SYCP2, SYF2, SYNDIG1, SYNE2, SYNM, SYT12, SYT13, SYTL2, TAC4, TACC3, TACR2, TADA2B, TAF1B, TAFA2, TAGAP, TAMALIN, TANK, TAPT1, TASP1, TATDN2, TBC1D16, TBC1D19, TBC1D20, TBC1D22A, TBC1D2B, TBC1D3C, TBC1D5, TBC1D7, TBCC, TBL2, TBX15, TBX2, TCAIM, TCF23, TCF7L2, TCP11, TCTA, TDRKH, TEAD3, TEF, TENT4A, TENT5C, TET1, TET3, TEX26, TFAM, TFAP2B, TFRC, TG, TGFB3, TGIF1, TGM4, TGM6, TGS1, THEM5, THEMIS2, THOC1, THRA, THRB, THUMPD2, TIAM2, TIMP1, TIPARP, TLE2, TLE4, TLR10, TLR9, TLX1, TMBIM1, TMC3, TMCC2, TMED2, TMEFF2, TMEM119, TMEM120A, TMEM123, TMEM150B, TMEM160, TMEM163, TMEM174, TMEM178A, TMEM187, TMEM200A, TMEM222, TMEM229B, TMEM33, TMEM41B, TMEM60, TMEM63A, TMEM92, TMIGD2, TMSB10, TNFRSF10C, TNFRSF11A, TNFRSF18, TNFRSF1A, TNFSF14, TNFSF15, TNFSF8, TNFSF9, TNIP2, TNNI2, TNPO1, TNR, TNRC6C, TOGARAM2, TOP1, TP53I11, TPD52L2, TPRG1, TPST2, TRAF3, TRAK1, TRAP1, TRAPPC9, TREML2, TRERF1, TREX1, TRIM14, TRIOBP, TRMO, TRMT6, TRMU, TRPV4, TRPV6, TRRAP, TSC22D2, TSC22D3, TSKS, TSKU, TSPAN14, TSPAN33, TSPAN9, TSR2, TSSK3, TTC39A, TTC7A, TTL, TTLL4, TTLL8, TTYH1, TTYH2, TUBA1C, TUBA3C, TUBA8, TUBB2A, TUBD1, TXNDC2, TXNL1, TXNRD1, TXNRD2, UBA6, UBAC1, UBAC2, UBALD2, UBE2K, UBE2L6, UBE3C, UBE4B, UBQLN1, UBR4, UBR7, UCK2, UGP2, UGT3A2, UHRF1, ULBP1, ULBP2, ULK2, ULK4, UNC5A, UNC5B, UNCX, UPB1, UPF3A, UPK3A, UQCC2, URAD, USP10, USP13, USP15, USP36, USP46, USP6NL, UST, UTP14A, VAMP1, VAMP2, VAMP3, VASH1, VASH2, VASP, VCL, VDAC2, VDAC3, VEGFA, VOPP1, VPS13B, VPS13C, VPS18, VPS29, VPS35, VPS37A, VPS8, VRK1, VSTM2L, VWA1, VWA3B, WAPL, WASF2, WASF3, WASL, WBP1L, WDFY2, WDFY4, WDR38, WDR41, WDR88, WIF1, WNK1, WNK2, WNT10B, WNT11, WNT7B, WNT9A, WNT9B, WT1, XCL2, XIRP1, XK, YAE1, YBEY, YJU2, YY1AP1, ZBED4, ZBTB18, ZBTB43, ZBTB45, ZBTB49, ZBTB7A, ZBTB7B, ZBTB7C, ZC3H18, ZC3H4, ZC4H2, ZDHHC19, ZDHHC23, ZDHHC24, ZFAND2B, ZFHX3, ZFHX4, ZFP64, ZFR, ZKSCAN2, ZMAT3, ZMIZ2, ZNF22, ZNF248, ZNF280B, ZNF280D, ZNF302, ZNF319, ZNF32, ZNF335, ZNF367, ZNF384, ZNF385A, ZNF395, ZNF396, ZNF436, ZNF438, ZNF443, ZNF469, ZNF48, ZNF516, ZNF518B, ZNF57, ZNF598, ZNF646, ZNF652, ZNF664, ZNF696, ZNF735, ZNF774, ZNF784, ZNF786, ZNF799, ZNF8, ZNF821, ZNRF3, ZPBP, ZSCAN21, ZSWIM4, ZXDB, ZYX
